Paper: PMC7098132
Source: Rummagene, which extracts columns of genes from supplementary tables. Genes are given as human symbols even where the study used another organism, and not in the table's order.

Column: 12967_2020_Article_2294.nxml--Analytes
Caption: and others have shown an important role for MK2 in the tumor microenvironment [2, **3**]  Significant cytokines identified in 29 subjects (15 with Metastasis and 14 without Metastasis)GCSFIL6IL8MCP1IL10TNFaGMCSFMip1aIL1BMip1BVEGFIL7IL2IL4IL_12p40IFNa2IL17ATNFBIFNgEGFIL13IL_12p70IL1aIL15IL5IP10
Genes (17): CCL2 CSF2 CSF3 CXCL8 EGF IL10 IL13 IL15 IL17A IL1B IL2 IL4 IL5 IL6 IL7 LTA VEGFA
